Paper: PMC11325278
Source: Rummagene, which extracts columns of genes from supplementary tables. Genes are given as human symbols even where the study used another organism, and not in the table's order.

Column: mmc1.docx-1-Genes
Genes (26): C6 FOXC1 CD59 IRAG1 SGCE JAG1 LHX4 SPRED1 YY1AP1 ADAMTS13 CLN6 DOCK8 FOXD3 NF1 CBL PTPN11 MTFMT ELN KRIT1 MTHFR SAMHD1 SLC7A7 SHOC2 PCNT GUCY1A1 RAI1
